Paper: PMC7839231
Source: Rummagene, which extracts columns of genes from supplementary tables. Genes are given as human symbols even where the study used another organism, and not in the table's order.

Column: 13148_2021_Article_1004.nxml--Unnamed_3
Caption: 16 Cu-related CpGs and gene expression level in the SY panel. A total of **3**  Methylation-gene expression correlations of the plasma copper-related CpGs (p Value < 1 × 10−5)GeneRORCKIAA1026TDRKHADCY3ZEB2ALCAMGRK6MAD1L1PTK2BCHRNA2EPHX2CHMP1ASBNO2GPX4HMHA1POLR2EBCL3EBF4CPXM1RIMS4ZBED4ALG12CRELD2PIM3
Genes (23): ADCY3 ALCAM ALG12 ARHGAP45 BCL3 CHMP1A CHRNA2 CPXM1 CRELD2 EBF4 EPHX2 GPX4 GRK6 MAD1L1 PIM3 POLR2E PTK2B RIMS4 RORC SBNO2 TDRKH ZBED4 ZEB2
